Gene lists read by software from the paper's tables and supplementary files (Rummagene). Names were converted to human gene symbols, whatever the organism studied; row order is not kept.

Genes (18): CNKSR2, ELAVL2, FAM78B, FOXE3, GPAA1, KCNMA1, MEX3D, NAPG, NR2F1, NRG3, PMF1, PODXL2, PTCHD1, SYPL1, TUSC1, VASH2, ZEB1, ZNF672
Column: gkp992.nxml--MiGS_No_of_methylated_windows
Caption: in all the amplicons analyzed. The percentages are rounded to the nearest integer in **Table 2**  Experimental validation by bisulfite sequencingNameaMEX3DNR2F1PMF1VASH2CNKSR2ZNF672PTCHD1FAM78BPeri-16NRG3mir663FOXE3KCNMA1ELAVL2TUSC1ZEB1PODXL2S/McGPAA1SYPL1NAPGNOTCH2NL

Paper: PMC2811030
